Paper: PMC11436797
Gene lists read by software from the paper's tables and supplementary files (Rummagene). Names were converted to human gene symbols, whatever the organism studied; row order is not kept.

Column: 41398_2024_3102_MOESM2_ESM.xlsx-MergedLinearSig5e5-UCSC_REFGENE_NAME
Genes (16): CDH8, CTSV, DDX21, GDPD4, H3C10, HACE1, HECW1, INPP5A, MYEOV, NOTCH4, PXT1, SCOC, SLC25A35, SLC30A3, SRRM4, ZNF420

Column: 41398_2024_3102_MOESM3_ESM.xlsx-MergedNonLinearSig5e5-UCSC_REFGENE_NAME
Genes (35): ABHD16A, AGRN, ARSG, BICRA, BTNL9, CAVIN2, CCDC183, CHRDL2, CIT, DNAJC13, DND1, DONSON, EIF3H, FA2H, FRRS1L, GSTO1, IKZF1, IREB2, LIPK, MINDY4, MTF1, MYH10, NAA30, PRPF8, S100B, SEC14L3, SLC37A1, SND1, SNIP1, ST6GALNAC6, SYCN, TNXB, USP36, VAC14, VPS52
